Paper: PMC12678518
Gene lists read by software from the paper's tables and supplementary files (Rummagene). Names were converted to human gene symbols, whatever the organism studied; row order is not kept.

Column: 134_2025_8125_MOESM1_ESM.docx-0-Gene
Genes (5): CYP2C19, CYP2C9, CYP2D6, CYP3A4, CYP3A5
